Gene lists read by software from the paper's tables and supplementary files (Rummagene). Names were converted to human gene symbols, whatever the organism studied; row order is not kept.

Genes (8): MMP3 KRT18 MMP9 MMP2 ITGA2 MMP13 MMP1 DDR2
Column: PHY2-4-e12881.nxml--Protein_symbol
Caption: Homo sapiens and Mus musculus (Jensen et al. 2009; Szklarczyk et al. 2015) (Fig. **3**)  Summary of STRING networkMMP9MMP2ITGA2MMP3MMP1MMP13KRT18DDR2Annexin A5

Paper: PMC4985547
